Paper: PMC10138652
Gene lists read by software from the paper's tables and supplementary files (Rummagene). Names were converted to human gene symbols, whatever the organism studied; row order is not kept.

Column: ijms-24-07443.nxml--Protein_Symbol
Caption: for differentiating ASD cases from HCs. Details of these 15 proteins are listed in **Table 2**  MUVR and Boruta overlapping proteins, Panel A, that best discriminative between ASD and HCsTNFSF14EGFLAP.TGF.beta.1JAM.ACD40.LGP6ARHGAP25CLEC1BEREGST1A1ARSBCASP2LSP1MANFPTPN1
Genes (12): SULT1A1 MANF ARSB EREG EGF CLEC1B GP6 PTPN1 LSP1 TNFSF14 CASP2 ARHGAP25
